Paper: PMC11705213
Gene lists read by software from the paper's tables and supplementary files (Rummagene). Names were converted to human gene symbols, whatever the organism studied; row order is not kept.

Column: pr4c00752.nxml-Table_2-Unnamed_0
Genes (34): TIMP2, CLPS, ADAMTS16, MMP7, CXCL12, PLA2G1B, FLT3LG, LTBP2, GPNMB, ICAM1, CTRL, VEGFC, SEMA7A, REG4, TIMP1, PI16, FGL1, SPP1, IL7R, PTPRK, MERTK, PPY, KLKB1, THBS1, MXRA8, TTR, KLK10, KIRREL2, MUC13, SUOX, CTSD, GPA33, NEFL, AHNAK

Column: pr4c00752_si_001.pdf-10-LCN2
Genes (5): NCAM1, LUM, MMP9, TNFRSF11B, LRG1

Column: pr4c00752_si_001.pdf-11-Unnamed_2
Genes (12): KLK10, MUC13, NEFL, FLT3LG, REG4, CXCL12, MXRA8, TIMP2, KLKB1, ICAM1, AHNAK, TIMP1

Column: pr4c00752_si_001.pdf-11-Unnamed_3
Genes (11): TTR, MMP7, VEGFC, TIMP1, CLPS, SUOX, MUC13, GPNMB, CPB1, LTBP2, FGL1

Column: pr4c00752_si_001.pdf-11-Unnamed_4
Genes (9): GPA33, PLA2G1B, CTSD, AHNAK, PPY, SPP1, KIRREL2, PTPRK, THBS1

Column: pr4c00752_si_001.pdf-11-Unnamed_5
Genes (9): CTRL, CTSD, IL7R, TIMP1, KIRREL2, ADAMTS16, MERTK, SEMA7A, PI16
